Paper: PMC8505838
Gene lists read by software from the paper's tables and supplementary files (Rummagene). Names were converted to human gene symbols, whatever the organism studied; row order is not kept.

Column: JCMM-25-9685-s006.docx-0-Gene
Caption: as previously described. 23 The PCR primers are listed in Supplementary file 1: Table **S1**  Table S1  Click here for additional data file
Genes (9): ACTB KCNE1 KCNE2 KCNE3 KCNMA1 KCNQ1 KCNQ2 KCNQ3 KCNQ4
